Gene lists read by software from the paper's tables and supplementary files (Rummagene). Names were converted to human gene symbols, whatever the organism studied; row order is not kept.

Genes (16): MMAB GLUL HMGCL SOX9 MTHFR ASS1 SLC22A5 ABCC8 HSD17B3 TK2 FTCD MPV17 NAGLU ABAT MMADHC ETFDH
Column: Data_Sheet_2.docx-1-Genes_involved_in_the_panel
Caption: have been deposited in Leiden Open Variation Database (LOVD) (see LOVD Individual IDs in **Supplementary Table S1**)  Click here for additional data file

Genes (17): ACAT1 FOLR2 MLYCD EPO SLC6A20 OGDH ATP7A SLC6A8 PNPLA2 BTD TH ACADVL SLC2A2 DLD PCBD1 ETHE1 SERAC1
Column: Data_Sheet_2.docx-1-Genes_involved_in_the_panel_1
Caption: have been deposited in Leiden Open Variation Database (LOVD) (see LOVD Individual IDs in **Supplementary Table S1**)  Click here for additional data file

Genes (18): SGSH SLC19A1 DHTKD1 AHCY OTC SUCLA2 DBH PSAT1 TYMP SLC25A4 OAT AR GLUD1 CBS MMAA GCDH ETFB CYP17A1
Column: Data_Sheet_2.docx-1-Genes_involved_in_the_panel_2
Caption: have been deposited in Leiden Open Variation Database (LOVD) (see LOVD Individual IDs in **Supplementary Table S1**)  Click here for additional data file

Genes (18): CTH HLCS MCCC1 DBT OPA3 FOLR1 UROC1 NR0B1 G6PD ABHD5 MAOA PNPO IER3IP1 ACAD8 TAT ERCC6 QDPR ALDH4A1
Column: Data_Sheet_2.docx-1-Genes_involved_in_the_panel_3
Caption: have been deposited in Leiden Open Variation Database (LOVD) (see LOVD Individual IDs in **Supplementary Table S1**)  Click here for additional data file

Genes (18): SRY SUCLG1 PHGDH ACADM WT1 MAT1A PAX6 BCAT2 GNMT ASPA ARX ETFA LMBRD1 MMADHC KDM6A HSD3B2 CPS1 MCEE
Column: Data_Sheet_2.docx-1-Genes_involved_in_the_panel_4
Caption: have been deposited in Leiden Open Variation Database (LOVD) (see LOVD Individual IDs in **Supplementary Table S1**)  Click here for additional data file

Genes (16): LAMP2 IVD GCH1 MOCS2 ERCC8 HAL AASS SLC16A1 POLG HADH PCCB ATP7B CDKL5 ACSF3 BCKDHB ALPL
Column: Data_Sheet_2.docx-1-Genes_involved_in_the_panel_5
Caption: have been deposited in Leiden Open Variation Database (LOVD) (see LOVD Individual IDs in **Supplementary Table S1**)  Click here for additional data file

Genes (18): PRODH ALDH6A1 ZFP57 DDC MTR ARG1 KMT2D NR5A1 SLC7A7 GPHN HCFC1 CPT2 CYP11B1 RRM2B IDH2 AMT GNS GCSH
Column: Data_Sheet_2.docx-1-Genes_involved_in_the_panel_6
Caption: have been deposited in Leiden Open Variation Database (LOVD) (see LOVD Individual IDs in **Supplementary Table S1**)  Click here for additional data file

Genes (17): PCCA MECP2 AUH MVK GATM SLC7A9 AKT2 ACADS FAH PTS INPP5E MMUT HGD HADHB SLC36A2 MOCS1 FH
Column: Data_Sheet_2.docx-1-Genes_involved_in_the_panel_7
Caption: have been deposited in Leiden Open Variation Database (LOVD) (see LOVD Individual IDs in **Supplementary Table S1**)  Click here for additional data file

Genes (17): HGSNAT CYP21A2 GLDC D2HGDH DGUOK FBXL4 BCKDHA SRD5A2 CPT1A ADK NAGS ABCD4 FOXP3 BCAT1 ASL MTRR ALDH7A1
Column: Data_Sheet_2.docx-1-Genes_involved_in_the_panel_8
Caption: have been deposited in Leiden Open Variation Database (LOVD) (see LOVD Individual IDs in **Supplementary Table S1**)  Click here for additional data file

Genes (18): SPR DHFR PC PTPN11 FOXG1 SLC6A19 HADHA GLYCTK MCCC2 GAMT SLC3A1 HADH GALK1 SARDH HPD SUOX ACADSB SLC2A1
Column: Data_Sheet_2.docx-1-Genes_involved_in_the_panel_9
Caption: have been deposited in Leiden Open Variation Database (LOVD) (see LOVD Individual IDs in **Supplementary Table S1**)  Click here for additional data file

Genes (17): RFX6 SMN1 GNAS TSHR ALDOB IL1RN ABCG8 CYP2R1 HNF1B IGSF1 VDR TRMU PHEX ABCB1 SLC2A2 RET DMD
Column: Data_Sheet_2.docx-2-Genes_involved_in_the_panel
Caption: have been deposited in Leiden Open Variation Database (LOVD) (see LOVD Individual IDs in **Supplementary Table S1**)  Click here for additional data file

Genes (17): IRF5 MKKS ABCB4 MNX1 BLK SMN2 AIRE VEGFA GATA3 NDUFA13 NRAS SLC26A4 SPINT2 KCNJ11 FLNA ECE1 CDC73
Column: Data_Sheet_2.docx-2-Genes_involved_in_the_panel_1
Caption: have been deposited in Leiden Open Variation Database (LOVD) (see LOVD Individual IDs in **Supplementary Table S1**)  Click here for additional data file

Genes (16): CYP27B1 IL23R PRKCSH NKX2-2 EDNRB MAPK8IP1 SDHB PDX1 SAR1B GATA6 ABCC2 SLC26A3 ENPP1 TRIM24 MINPP1 PTEN
Column: Data_Sheet_2.docx-2-Genes_involved_in_the_panel_2
Caption: have been deposited in Leiden Open Variation Database (LOVD) (see LOVD Individual IDs in **Supplementary Table S1**)  Click here for additional data file

Genes (16): SCN9A FOXP3 THRA ABCA1 GDNF SLC19A2 EPCAM IL10RB SLC5A5 BCAM PCM1 HRAS NCR3 HNF1A PTF1A SEC63
Column: Data_Sheet_2.docx-2-Genes_involved_in_the_panel_3
Caption: have been deposited in Leiden Open Variation Database (LOVD) (see LOVD Individual IDs in **Supplementary Table S1**)  Click here for additional data file

Genes (15): TYMP UTP4 SLC16A2 CLEC7A INSR TSHB DMP1 UBR1 ALG3 ALDOB MEN1 NKX2-5 EDN3 IL10RA UCP2
Column: Data_Sheet_2.docx-2-Genes_involved_in_the_panel_4
Caption: have been deposited in Leiden Open Variation Database (LOVD) (see LOVD Individual IDs in **Supplementary Table S1**)  Click here for additional data file

Genes (15): FOXE1 EIF2AK3 PAX8 NRTN GLIS3 TRH KRT8 CTLA4 NOD2 CASR RET NEUROG3 SLC34A3 TRIM37 GATA4
Column: Data_Sheet_2.docx-2-Genes_involved_in_the_panel_5
Caption: have been deposited in Leiden Open Variation Database (LOVD) (see LOVD Individual IDs in **Supplementary Table S1**)  Click here for additional data file

Genes (13): HFE NCOA4 APOA1 SALL1 PON1 TG IL6 GLIS3 SMAD7 IYD GOLGA5 SECISBP2 KRT18
Column: Data_Sheet_2.docx-2-Genes_involved_in_the_panel_6
Caption: have been deposited in Leiden Open Variation Database (LOVD) (see LOVD Individual IDs in **Supplementary Table S1**)  Click here for additional data file

Genes (14): DUOX2 INS NTRK1 BSND TPO IFNGR1 DICER1 SLC5A1 TTR NKX2-1 PRSS1 SOD2 HNF4A IRGM
Column: Data_Sheet_2.docx-2-Genes_involved_in_the_panel_7
Caption: have been deposited in Leiden Open Variation Database (LOVD) (see LOVD Individual IDs in **Supplementary Table S1**)  Click here for additional data file

Genes (12): KLF11 ADAM17 CEL TRIM33 PTH APC CLCN5 SDHD ACVRL1 ZFAT GCM2 NEUROD1
Column: Data_Sheet_2.docx-2-Genes_involved_in_the_panel_8
Caption: have been deposited in Leiden Open Variation Database (LOVD) (see LOVD Individual IDs in **Supplementary Table S1**)  Click here for additional data file

Genes (13): CFTR UGT1A1 MYH8 TBCE HLA-DQB1 SLC46A1 THRB ATG16L1 PAX4 FGF23 PLAGL1 GCK ALB
Column: Data_Sheet_2.docx-2-Genes_involved_in_the_panel_9
Caption: have been deposited in Leiden Open Variation Database (LOVD) (see LOVD Individual IDs in **Supplementary Table S1**)  Click here for additional data file

Genes (19): CTSD HSD17B4 KCNH5 ALG13 ABAT DLD PCNT IDS DGKD AFG3L2 DBT HNRNPU CYP2U1 ACTB ALDH5A1 PEX1 INPP5E PAK3 PEX16
Column: Data_Sheet_2.docx-3-Genes_involved_in_the_panel
Caption: have been deposited in Leiden Open Variation Database (LOVD) (see LOVD Individual IDs in **Supplementary Table S1**)  Click here for additional data file

Genes (19): BTD FKRP GABRA6 MOGS MLC1 MTHFR RARS2 CC2D2A FCGR2B RFT1 MECP2 GALC BCKDK NDE1 CEP290 FOXP2 RPGRIP1L SAMHD1 CACNA1H
Column: Data_Sheet_2.docx-3-Genes_involved_in_the_panel_1
Caption: have been deposited in Leiden Open Variation Database (LOVD) (see LOVD Individual IDs in **Supplementary Table S1**)  Click here for additional data file

Genes (19): DBH ALG12 IL6 CTSA PAH ACOX1 PEX3 PDSS2 DEPDC5 PEX14 HSD17B10 IDH2 PCDH19 HNRNPH1 KCNB1 CYP2R1 DISC1 ALDH4A1 ADSL
Column: Data_Sheet_2.docx-3-Genes_involved_in_the_panel_2
Caption: have been deposited in Leiden Open Variation Database (LOVD) (see LOVD Individual IDs in **Supplementary Table S1**)  Click here for additional data file

Genes (19): GABRA1 CEP152 FH FOXG1 MR1 SCN2A CACNA1A NAGLU RELN MGAT2 CASR RYR3 BSN ME2 RANBP2 FASTKD2 GABRG2 ROGDI MOCS3
Column: Data_Sheet_2.docx-3-Genes_involved_in_the_panel_3
Caption: have been deposited in Leiden Open Variation Database (LOVD) (see LOVD Individual IDs in **Supplementary Table S1**)  Click here for additional data file

Genes (19): ACADSB IFNG HYAL1 CYB5R3 KCNA1 AKT1 DDOST PDSS1 ALG6 DAOA HRAS PAFAH1B1 ALG11 PEX26 ADK HNF1B PEX13 DIAPH3 PC
Column: Data_Sheet_2.docx-3-Genes_involved_in_the_panel_4
Caption: have been deposited in Leiden Open Variation Database (LOVD) (see LOVD Individual IDs in **Supplementary Table S1**)  Click here for additional data file

Genes (19): RNASEH2C C4A MTRR MPI BRAF FOLR1 CDKL5 MDGA2 MFSD8 GABRD FGFR3 RYR1 CHRNA2 MOCS2 RAF1 GABBR2 SCN1B CASK RBFOX3
Column: Data_Sheet_2.docx-3-Genes_involved_in_the_panel_5
Caption: have been deposited in Leiden Open Variation Database (LOVD) (see LOVD Individual IDs in **Supplementary Table S1**)  Click here for additional data file

Genes (19): IQSEC2 OPHN1 DDC PAX6 COQ8A CUL4B DHFR HPD DAO PEX12 PEX2 HTT ALG1 DNAJC5 ALG3 PDHX IER3IP1 AHI1 ABCC8
Column: Data_Sheet_2.docx-3-Genes_involved_in_the_panel_6
Caption: have been deposited in Leiden Open Variation Database (LOVD) (see LOVD Individual IDs in **Supplementary Table S1**)  Click here for additional data file

Genes (19): FLNA CACNG2 CHI3L1 RNASEH2B RAB3GAP1 FUCA1 MEF2C CDH9 MPDU1 SCN1A GABRB3 FGF8 MTR GAMT RBFOX2 MOCS1 RTN4R MTRFR BOLA3
Column: Data_Sheet_2.docx-3-Genes_involved_in_the_panel_7
Caption: have been deposited in Leiden Open Variation Database (LOVD) (see LOVD Individual IDs in **Supplementary Table S1**)  Click here for additional data file

Genes (19): HTR2A HP IDUA DMPK DHCR7 CTSF INS ALDH7A1 AGA PDHA1 DCX ACY1 ABCC2 PEX10 PEX19 KCNJ1 D2HGDH PANK2 ALG2
Column: Data_Sheet_2.docx-3-Genes_involved_in_the_panel_8
Caption: have been deposited in Leiden Open Variation Database (LOVD) (see LOVD Individual IDs in **Supplementary Table S1**)  Click here for additional data file

Genes (19): MTOR TWNK MED12 BCS1L CDH13 RPIA FGD1 CHD2 RNASEH2A FKTN RBFOX1 GALNS GABRB2 MPC1 FOXRED1 SCARB2 NDN CACNB4 MMACHC
Column: Data_Sheet_2.docx-3-Genes_involved_in_the_panel_9
Caption: have been deposited in Leiden Open Variation Database (LOVD) (see LOVD Individual IDs in **Supplementary Table S1**)  Click here for additional data file

Genes (21): EPM2A DPM1 EIF2B5 PLA2G6 APOL4 POMT2 KCNQ1 PRICKLE2 ATP13A4 ARHGEF9 ALG9 DTNBP1 DNM1 MANBA LGI1 ATP6AP2 EHMT1 LRPPRC KDM5C PEX5 PHF6
Column: Data_Sheet_2.docx-4-Genes_involved_in_the_panel
Caption: have been deposited in Leiden Open Variation Database (LOVD) (see LOVD Individual IDs in **Supplementary Table S1**)  Click here for additional data file

Genes (21): SLC35A2 COQ9 CLN6 SLC25A19 NDUFB3 GYS1 GRIN1 CLCN4 NPHP1 CHRNA4 GNE SERPINI1 SCN4A GLDC NEDD4L GPC3 COG8 NHS NDUFAF1 GCDH SHH
Column: Data_Sheet_2.docx-4-Genes_involved_in_the_panel_1
Caption: have been deposited in Leiden Open Variation Database (LOVD) (see LOVD Individual IDs in **Supplementary Table S1**)  Click here for additional data file

Genes (21): ATN1 DNASE1 PIGV KCNMA1 LBR APOL2 ALG8 DRD3 MAN1B1 CHN2 ATP5F1A PSAP KRAS DPAGT1 POMT1 EPHB2 PGM1 PRICKLE1 LMX1B KCTD7 EIF2B4
Column: Data_Sheet_2.docx-4-Genes_involved_in_the_panel_2
Caption: have been deposited in Leiden Open Variation Database (LOVD) (see LOVD Individual IDs in **Supplementary Table S1**)  Click here for additional data file

Genes (21): NDUFA2 NDUFV2 GBA1 SDHA COQ2 GUSB SLC25A15 NDUFAF5 NDUFS4 COG7 GLUL CHRNA3 SHANK3 SLC9A6 GRIA3 CLN5 CLCN2 SLC35A1 GLB1 NHLRC1 NPC2
Column: Data_Sheet_2.docx-4-Genes_involved_in_the_panel_3
Caption: have been deposited in Leiden Open Variation Database (LOVD) (see LOVD Individual IDs in **Supplementary Table S1**)  Click here for additional data file

Genes (21): POMGNT1 PGK1 KCNT1 EIF2B3 KCNJ11 PRRT2 MAGT1 ATP2A2 DOLK ATIC PMM2 EPB41L1 KMT2D ARG1 DRD2 LIG4 ATRX AMT PQBP1 DNAJC6 PIGL
Column: Data_Sheet_2.docx-4-Genes_involved_in_the_panel_4
Caption: have been deposited in Leiden Open Variation Database (LOVD) (see LOVD Individual IDs in **Supplementary Table S1**)  Click here for additional data file

Genes (21): SLC13A5 COMT NGLY1 NDUFAF4 ADGRV1 CLN3 GFAP SLC2A1 NDUFS3 NPC1 GATM GSS SLC20A2 SGSH COG6 COX6B1 NDUFA11 SCO2 SLC6A8 CHRNB2 GLUD1
Column: Data_Sheet_2.docx-4-Genes_involved_in_the_panel_5
Caption: have been deposited in Leiden Open Variation Database (LOVD) (see LOVD Individual IDs in **Supplementary Table S1**)  Click here for additional data file

Genes (21): ATPAF2 KCNQ3 KIF1A PRODH EIF2B2 PLP1 PPT1 EMX2 DPYD APTX ATP1A3 LIAS ERLIN2 MAGI2 KCNJ10 ASPA AMER1 ARSA PEX7 DOCK7 PIGA
Column: Data_Sheet_2.docx-4-Genes_involved_in_the_panel_6
Caption: have been deposited in Leiden Open Variation Database (LOVD) (see LOVD Individual IDs in **Supplementary Table S1**)  Click here for additional data file

Genes (21): COG5 HDAC4 CLCNKB NDUFS2 CHRNA7 NF1 CNTN5 NOTCH3 GLRB COX15 SGCE SLC26A4 COL4A1 SIX3 GCSH SLC46A1 NDUFA1 ADGRG1 NDUFAF3 GRIN2B SCN9A
Column: Data_Sheet_2.docx-4-Genes_involved_in_the_panel_7
Caption: have been deposited in Leiden Open Variation Database (LOVD) (see LOVD Individual IDs in **Supplementary Table S1**)  Click here for additional data file

Genes (21): ERBB4 LGR4 MAP2K1 DPM3 EBP ATP7A PPOX KCNQ2 PROC ARL13B APP ATP1A2 PEX6 AMACR MAGI1 DOCK6 PHGDH ELP4 PLCB1 KIF11 EIF2B1
Column: Data_Sheet_2.docx-4-Genes_involved_in_the_panel_8
Caption: have been deposited in Leiden Open Variation Database (LOVD) (see LOVD Individual IDs in **Supplementary Table S1**)  Click here for additional data file

Genes (21): CLN8 NR3C1 GRIN2A CLCNKA CHRNA5 COX14 SLC25A22 SETBP1 NDUFS1 COL18A1 NEU1 GCK SHOC2 GPHN SCN8A NID2 NDUFAF2 GNPTAB GLRA1 SLC35C1 HAX1
Column: Data_Sheet_2.docx-4-Genes_involved_in_the_panel_9
Caption: have been deposited in Leiden Open Variation Database (LOVD) (see LOVD Individual IDs in **Supplementary Table S1**)  Click here for additional data file

Genes (20): TBXAS1 SPAST SYN2 RPS10 MCCC2 PSAT1 KRIT1 FANCI FAS ETFDH HJV PNKP SUOX B4GALT1 ST3GAL2 UBE3A TSC1 ABCA1 ARX QDPR
Column: Data_Sheet_2.docx-5-Genes_involved_in_the_panel; Data_Sheet_2.docx-5-Genes_involved_in_the_panel_1
Caption: have been deposited in Leiden Open Variation Database (LOVD) (see LOVD Individual IDs in **Supplementary Table S1**)  Click here for additional data file

Genes (20): SLC9A9 CPS1 SNRPN IKBKG COG1 HFE ABCC8 ST3GAL5 TBC1D24 TNK2 ZEB2 TREX1 MYC HPD SLC17A5 NUBPL CEBPA SYNGAP1 TET2 NDUFS6
Column: Data_Sheet_2.docx-5-Genes_involved_in_the_panel_2
Caption: have been deposited in Leiden Open Variation Database (LOVD) (see LOVD Individual IDs in **Supplementary Table S1**)  Click here for additional data file

Genes (20): FANCD2 PNKD TRPM6 MBD5 NBN SRPX2 ATXN10 ARSL EFHC1 SOS1 VRK1 CFHR1 NHP2 RPL11 SUMF1 XK ETFB TSEN54 ADA PUS1
Column: Data_Sheet_2.docx-5-Genes_involved_in_the_panel_3
Caption: have been deposited in Leiden Open Variation Database (LOVD) (see LOVD Individual IDs in **Supplementary Table S1**)  Click here for additional data file

Genes (20): TYROBP HEXB ZDHHC15 RPL5 TMEM70 CPA6 RPS19 TMEM165 NTNG1 TACO1 COA5 TBCE GOSR2 FANCG CFP SYN1 SLC16A2 SNIP1 HFE CTNNA3
Column: Data_Sheet_2.docx-5-Genes_involved_in_the_panel_4
Caption: have been deposited in Leiden Open Variation Database (LOVD) (see LOVD Individual IDs in **Supplementary Table S1**)  Click here for additional data file

Genes (19): THBD VPS13B TREM2 EEF1A2 BCKDHB SUCLA2 FANCM LARGE1 ARSB FASN SRD5A3 ETFA TSEN34 ABCC6 PTPN22 MAPK10 TERT HMBS MTTP
Column: Data_Sheet_2.docx-5-Genes_involved_in_the_panel_5
Caption: have been deposited in Leiden Open Variation Database (LOVD) (see LOVD Individual IDs in **Supplementary Table S1**)  Click here for additional data file

Genes (19): NAGA RIT1 HLA-DQB1 AK1 HEXA CNTNAP2 SZT2 GNS SURF1 NDUFV1 TMEM67 TUSC3 SMS IDH2 CSTB ABCG8 CFH WDR45 NRXN1
Column: Data_Sheet_2.docx-5-Genes_involved_in_the_panel_6
Caption: have been deposited in Leiden Open Variation Database (LOVD) (see LOVD Individual IDs in **Supplementary Table S1**)  Click here for additional data file

Genes (18): SPTLC2 PTPN11 BCKDHA CLDN19 FANCF NFKBIA MCPH1 TSEN2 TPP1 POLG CFI LAMA2 TCF4 MAP2K2 VPS13A RPL35A ECM1 FADD
Column: Data_Sheet_2.docx-5-Genes_involved_in_the_panel_7
Caption: have been deposited in Leiden Open Variation Database (LOVD) (see LOVD Individual IDs in **Supplementary Table S1**)  Click here for additional data file

Genes (18): RPS17 FECH NDUFS8 SYP STS NRAS FANCL HLA-DQA1 GNPTG ZNF41 VRK2 SMPD1 SLC1A3 CPT2 TUBGCP6 HK1 OPA1 ABCB7
Column: Data_Sheet_2.docx-5-Genes_involved_in_the_panel_8
Caption: have been deposited in Leiden Open Variation Database (LOVD) (see LOVD Individual IDs in **Supplementary Table S1**)  Click here for additional data file

Genes (19): TSC2 STXBP1 IL6 RAB39B ASAH1 BANK1 HRG MYH9 TF EVC PNPO TBP PTCH1 CETP ABCG5 MCOLN1 L2HGDH SPTAN1 TBX1
Column: Data_Sheet_2.docx-5-Genes_involved_in_the_panel_9
Caption: have been deposited in Leiden Open Variation Database (LOVD) (see LOVD Individual IDs in **Supplementary Table S1**)  Click here for additional data file

Genes (18): TUBA1A CPT1A STRADA HGSNAT NF1 FANCE CFHR3 ZFYVE26 COG4 NDUFS7 SOBP TMEM216 SMC1A SYNJ1 SLC19A3 OFD1 RPL26 NOP10
Column: Data_Sheet_2.docx-5-Genes_involved_in_the_panel_10
Caption: have been deposited in Leiden Open Variation Database (LOVD) (see LOVD Individual IDs in **Supplementary Table S1**)  Click here for additional data file

Genes (21): BRAF NR3C2 KNG1 RAD50 GK VPS45 PPOX EPOR ARG1 ALDOA SLC25A38 DAPK1 BUB1B HAMP ITPKC MMADHC RPS24 PROS1 TRPM6 PANK2 CREBBP
Column: Data_Sheet_2.docx-6-Genes_involved_in_the_panel
Caption: have been deposited in Leiden Open Variation Database (LOVD) (see LOVD Individual IDs in **Supplementary Table S1**)  Click here for additional data file

Genes (21): WAS AP3B1 RTEL1 FLI1 SLC4A1 STAT3 ATRX SERPINF2 G6PC3 MCFD2 GP1BA SMARCAL1 CTC1 ORAI1 DKC1 EZH2 PDE4D F5 LBR THPO RAG1
Column: Data_Sheet_2.docx-6-Genes_involved_in_the_panel_1
Caption: have been deposited in Leiden Open Variation Database (LOVD) (see LOVD Individual IDs in **Supplementary Table S1**)  Click here for additional data file

Genes (21): TNFRSF1A XIAP AK2 BCAM CYCS LIPI GATA2 SCN4A CBL HBA1 SF3B1 GPI USB1 FOXC2 PIEZO1 STX11 ISCU KANSL1 BRCC3 PUS1 ELANE
Column: Data_Sheet_2.docx-6-Genes_involved_in_the_panel_2
Caption: have been deposited in Leiden Open Variation Database (LOVD) (see LOVD Individual IDs in **Supplementary Table S1**)  Click here for additional data file

Genes (21): CPN1 F12 SLC19A2 PLG MEFV VPS13B SPTA1 APOB F9 PALB2 CDAN1 ALDH4A1 ITK GGCX LPL EPB42 BMPR1A TPP1 FXYD2 NPM1 KLKB1
Column: Data_Sheet_2.docx-6-Genes_involved_in_the_panel_3
Caption: have been deposited in Leiden Open Variation Database (LOVD) (see LOVD Individual IDs in **Supplementary Table S1**)  Click here for additional data file

Genes (21): NT5C3A CST3 PCCB GNAS ETV6 SERPINE1 RPS29 BTK RAD21 HBB SLC40A1 FGA PROC KRIT1 JAK3 FANCB GSS ANK1 ATM DDX11 VWF
Column: Data_Sheet_2.docx-6-Genes_involved_in_the_panel_4
Caption: have been deposited in Leiden Open Variation Database (LOVD) (see LOVD Individual IDs in **Supplementary Table S1**)  Click here for additional data file

Genes (20): F13B LIG4 FLT4 TMPRSS6 SMAD4 MASTL IRF1 EGLN1 WT1 CYB5R3 SRP72 P2RY12 HBG2 UNC13D B4GALT1 SETBP1 GP9 PGK1 GATA1 SBDS
Column: Data_Sheet_2.docx-6-Genes_involved_in_the_panel_5
Caption: have been deposited in Leiden Open Variation Database (LOVD) (see LOVD Individual IDs in **Supplementary Table S1**)  Click here for additional data file

Genes (21): SLC11A2 APOA5 PKLR LMBRD1 EPB41 GFI1 PTPN11 ITGB3 KLF1 STIM1 MPL VHL SERPINC1 BRCA2 NOTCH3 CASP10 FXN BLM TPI1 ALDH2 HAX1
Column: Data_Sheet_2.docx-6-Genes_involved_in_the_panel_6
Caption: have been deposited in Leiden Open Variation Database (LOVD) (see LOVD Individual IDs in **Supplementary Table S1**)  Click here for additional data file

Genes (21): DCLRE1C PRF1 TUBB1 NRAS SMC1A ALG12 CD36 SLC37A4 RAG2 CSF3R ESCO2 GP1BA KRAS GLRX5 F11 RPS26 ASXL1 JAK2 PCCA F8 MECOM
Column: Data_Sheet_2.docx-6-Genes_involved_in_the_panel_7
Caption: have been deposited in Leiden Open Variation Database (LOVD) (see LOVD Individual IDs in **Supplementary Table S1**)  Click here for additional data file

Genes (21): STXBP2 RAB27A APOA1 HBA2 BRIP1 G6PD B2M TINF2 EGF RUNX1 SLX4 CXCR4 GSR SERPING1 FLT3 LDLR GP1BB PFKM OTC WRAP53 FANCA
Column: Data_Sheet_2.docx-6-Genes_involved_in_the_panel_8
Caption: have been deposited in Leiden Open Variation Database (LOVD) (see LOVD Individual IDs in **Supplementary Table S1**)  Click here for additional data file

Genes (21): PIGA MLH1 KDM6A VANGL2 TP53 LYST YARS2 EPAS1 TRPM6 ALAD CDH23 FTL SPTB F13A1 SH2D1A LMAN1 ITGA2B XIAP SEC23B GCLC HBG1
Column: Data_Sheet_2.docx-6-Genes_involved_in_the_panel_9
Caption: have been deposited in Leiden Open Variation Database (LOVD) (see LOVD Individual IDs in **Supplementary Table S1**)  Click here for additional data file

Genes (20): AQP5 COL17A1 CSTA ALOX12B HARS1 AAGAB DSP FBN1 EFEMP2 BMS1 CHRM3 HPS4 ADAMTS17 FANCC GNA11 FUS CD22 IL1RN ATP6V0A2 DLL4
Column: Data_Sheet_2.docx-7-Genes_involved_in_the_panel
Caption: have been deposited in Leiden Open Variation Database (LOVD) (see LOVD Individual IDs in **Supplementary Table S1**)  Click here for additional data file

Genes (20): ATP7A GBA1 ELN HCFC2 BRAF HCCS FDPS DST COL1A1 DOCK6 ADAMTS2 CHRNA1 CD3D CTNNB1 ALOXE3 ARHGAP31 HPS5 GNAQ IL2RG ABCA12
Column: Data_Sheet_2.docx-7-Genes_involved_in_the_panel_1
Caption: have been deposited in Leiden Open Variation Database (LOVD) (see LOVD Individual IDs in **Supplementary Table S1**)  Click here for additional data file

Genes (20): CD79A COL1A2 ABCB6 MSH2 CHRND GNAS CTSA ELOVL4 ADAR IL31RA AXIN2 HDAC8 ARHGAP6 HPS6 DOCK8 FECH BTD ANOS1 DTNBP1 GJA1
Column: Data_Sheet_2.docx-7-Genes_involved_in_the_panel_2
Caption: have been deposited in Leiden Open Variation Database (LOVD) (see LOVD Individual IDs in **Supplementary Table S1**)  Click here for additional data file

Genes (19): IL36RN FERMT1 ABCC6 CHRNG GNPAT DOCK9 CD79B GJB2 EMILIN2 COL3A1 HR RARA AGA B2M BTK ARPC3 CTSC EBP HFE
Column: Data_Sheet_2.docx-7-Genes_involved_in_the_panel_3
Caption: have been deposited in Leiden Open Variation Database (LOVD) (see LOVD Individual IDs in **Supplementary Table S1**)  Click here for additional data file

Genes (20): COL5A1 ARSL ABHD5 IL7R GJB3 ENG AGPS GORAB AP1S1 CYLD ECM1 FGFR3 TAT CDH3 B3GALT6 CHST14 DOLK HRAS LRMDA HLCS
Column: Data_Sheet_2.docx-7-Genes_involved_in_the_panel_4
Caption: have been deposited in Leiden Open Variation Database (LOVD) (see LOVD Individual IDs in **Supplementary Table S1**)  Click here for additional data file

Genes (20): ING1 EDA AP1S3 IFT122 ACD CARD14 GPR143 B4GALT7 CYP26C1 CDK4 AIRE ENPP1 GJB4 ASIP COL5A2 FH DSC2 HOXA2 CHST8 CLDN16
Column: Data_Sheet_2.docx-7-Genes_involved_in_the_panel_5
Caption: have been deposited in Leiden Open Variation Database (LOVD) (see LOVD Individual IDs in **Supplementary Table S1**)  Click here for additional data file

Genes (20): GRHL2 HOXC13 INSR ATF1 FKBP14 BLM CDKN2A CYP4F22 CLCF1 RAD51C AKT1 AP3B1 DSC3 ACVRL1 CARD9 GJB6 EDA2R COL5A3 IFT43 EOGT
Column: Data_Sheet_2.docx-7-Genes_involved_in_the_panel_6
Caption: have been deposited in Leiden Open Variation Database (LOVD) (see LOVD Individual IDs in **Supplementary Table S1**)  Click here for additional data file

Genes (19): EDAR COL7A1 APC ATM ADA ALAS2 DSE DCLRE1C IGLL1 FLG CLDN1 CDSN HPGD GSN GLA BLNK ERCC1 CAST ITGA3
Column: Data_Sheet_2.docx-7-Genes_involved_in_the_panel_7
Caption: have been deposited in Leiden Open Variation Database (LOVD) (see LOVD Individual IDs in **Supplementary Table S1**)  Click here for additional data file

Genes (19): IL17F DSG1 DDB2 APCDD1 COX7B CERS3 HPS1 CBL ITGA6 CNTN2 GLB1 ALDH18A1 BLOC1S3 ADAM10 GTF2H5 ERCC2 FRMD7 ATP2A2 EDARADD
Column: Data_Sheet_2.docx-7-Genes_involved_in_the_panel_8
Caption: have been deposited in Leiden Open Variation Database (LOVD) (see LOVD Individual IDs in **Supplementary Table S1**)  Click here for additional data file

Genes (19): FUCA1 IL17RA GLI3 HPS3 HAMP CD151 CFTR ERCC3 APOE EDNRB COL14A1 ITGB4 ALDH3A2 ATP2C1 DSG4 DKC1 CREB1 BLOC1S6 ADAM17
Column: Data_Sheet_2.docx-7-Genes_involved_in_the_panel_9
Caption: have been deposited in Leiden Open Variation Database (LOVD) (see LOVD Individual IDs in **Supplementary Table S1**)  Click here for additional data file

Genes (22): LAMB3 STIM1 KRT1 PMVK SHOC2 OCA2 MVD NF1 NLRP12 KRT6B ERCC4 RET RTEL1 PHGDH SLC4A11 LRRC8A TERT MEN1 ITPKC PSAP SOS1 PTPRC
Column: Data_Sheet_2.docx-8-Genes_involved_in_the_panel
Caption: have been deposited in Leiden Open Variation Database (LOVD) (see LOVD Individual IDs in **Supplementary Table S1**)  Click here for additional data file

Genes (21): PYCR1 SOS2 LTA KRT6C PNPLA1 JAK3 TFR2 PHYH MVK LAMC1 KRT10 SLCO2A1 SAMD9 SLC11A1 NF2 NLRP3 RHBDF2 ERCC5 STK11 PSAT1 ORAI1
Column: Data_Sheet_2.docx-8-Genes_involved_in_the_panel_1
Caption: have been deposited in Leiden Open Variation Database (LOVD) (see LOVD Individual IDs in **Supplementary Table S1**)  Click here for additional data file

Genes (22): MITF RIN2 SAMHD1 LAMC2 KRT13 JUP KRT7 PIGL STK4 MYH8 NFKBIA SOX10 NOD2 RAB27A PNPLA2 ERCC6 SLURP1 PSENEN TGFBI LTBP4 SLC17A9 OSMR
Column: Data_Sheet_2.docx-8-Genes_involved_in_the_panel_2
Caption: have been deposited in Leiden Open Variation Database (LOVD) (see LOVD Individual IDs in **Supplementary Table S1**)  Click here for additional data file

Genes (22): PIK3CA SMARCAD1 KRT71 LYST RIT1 KANK2 RAB27B SLC24A5 SART3 PSPH NHEJ1 SPINK5 MLH1 NOP10 TGM1 MYO5A POFUT1 ERCC8 PARN STS KRT14 LCK
Column: Data_Sheet_2.docx-8-Genes_involved_in_the_panel_3
Caption: have been deposited in Leiden Open Variation Database (LOVD) (see LOVD Individual IDs in **Supplementary Table S1**)  Click here for additional data file

Genes (21): KRT81 SMC1A RAD21 PSTPIP1 LIPH NOTCH1 PAX3 NHP2 KRT16 MLPH SAT1 SLC27A4 EVC POGLUT1 LZTR1 SPRED1 SUFU PIK3R1 TGM5 KCTD1 NAGA
Column: Data_Sheet_2.docx-8-Genes_involved_in_the_panel_4
Caption: have been deposited in Leiden Open Variation Database (LOVD) (see LOVD Individual IDs in **Supplementary Table S1**)  Click here for additional data file

Genes (22): MANBA EVC2 PDCD1 NCSTN PTCH1 NOTCH3 SMC3 RAF1 PKP1 SLC29A3 POLH RNASEH2A LIPN TINF2 KRT83 SCN9A KRT17 KIT NIPAL4 MPLKIP SRD5A3 SUMF1
Column: Data_Sheet_2.docx-8-Genes_involved_in_the_panel_5
Caption: have been deposited in Leiden Open Variation Database (LOVD) (see LOVD Individual IDs in **Supplementary Table S1**)  Click here for additional data file

Paper: PMC7677510 (part 1 of 2)
